Paper: PMC13710530
Gene lists read by software from the paper's tables and supplementary files (Rummagene). Names were converted to human gene symbols, whatever the organism studied; row order is not kept.

Column: 18_2026_6258_MOESM7_ESM.docx-0-Antibody
Genes (16): ANXA1, ANXA10, ANXA2, ANXA5, TOMM20, GAPDH, ANXA13, ANXA6, ANXA11, ANXA8, ANXA9, ANXA7, ANXA4, LAMP2, ANXA3, ATP2B1
